Paper: PMC9951616
Source: Rummagene, which extracts columns of genes from supplementary tables. Genes are given as human symbols even where the study used another organism, and not in the table's order.

Column: Table_1.docx-0-Surface_Marker
Caption: Horizon™ Staining Buffer (563794, BD Biosciences) (for details of flow cytometry antibodies used, see **Supplementary Table 1**)  Click here for additional data file
Genes (9): CD27, CD4, CD69, CD80, CD8A, CXCR3, ITGA1, ITGAE, PTPRC
